Paper: PMC8606614
Gene lists read by software from the paper's tables and supplementary files (Rummagene). Names were converted to human gene symbols, whatever the organism studied; row order is not kept.

Column: v1.xml-TABLE_2-Closestgenea
Genes (6): IKZF3 CYBRD1 TNFSF15 ZPBP2 GSDMB ORMDL3
